Gene lists read by software from the paper's tables and supplementary files (Rummagene). Names were converted to human gene symbols, whatever the organism studied; row order is not kept.

Genes (27): AJUBA, APC, ARID1A, BAP1, CASP8, CDH1, CDKN2A, CEBPA, CREBBP, CSMD3, DCC, GRIN2A, MYH9, NOTCH1, NOTCH2, NOTCH3, NSD1, PDK1, PREX2, PTCH1, PTEN, RASA1, TGFBR1, TGFBR2, TP53, TP63, TRAF3
Column: v1.xml-Table_1-Gene

Paper: PMC6839544
